Gene lists read by software from the paper's tables and supplementary files (Rummagene). Names were converted to human gene symbols, whatever the organism studied; row order is not kept.

Genes (35): ARG1, BAD, BCL2L11, BCL6, BRAF, CD14, CD163, CD27, CD274, CD276, CD34, CD4, CD40, CD44, CD68, CD80, CD8A, CEACAM8, CTLA4, EGFR, FOXP3, GZMA, GZMB, HAVCR2, ICOS, IDO1, IL7R, LAG3, NCAM1, PDCD1LG2, PTPRC, SMN1, STING1, TNFRSF18, VSIR
Column: BLOODA_ADV-2023-012039-mmc1.pdf-1-Protein

Genes (10): BAD, BCL2L11, CD163, CD276, CD34, CD4, GZMB, IL7R, STING1, VSIR
Column: BLOODA_ADV-2023-012039-mmc1.pdf-3-Protein

Paper: PMC11375268
